Paper: PMC10834313
Source: Rummagene, which extracts columns of genes from supplementary tables. Genes are given as human symbols even where the study used another organism, and not in the table's order.

Column: JCSM-15-98-s001.docx-4-Genes
Genes (5): CDKN2B, PERP, CDKN2A, SAA1, PRUNE2

Column: JCSM-15-98-s001.docx-5-Genes
Genes (8): CDKN2B, ZBTB7C, NCS1, CDKN2A, S100A4, SAA1, PRUNE2, PERP
